Gene lists read by software from the paper's tables and supplementary files (Rummagene). Names were converted to human gene symbols, whatever the organism studied; row order is not kept.

Genes (446): ADNP, ADNP2, AEBP2, AFF1, AFF4, AHCTF1, AHRR, AR, ARID1A, ARID2, ARID3B, ARID4A, ARID4B, ARID5B, ARNT, ARNT2, ATF1, ATF2, ATF3, ATF4, ATF6, BACH1, BACH2, BAZ2B, BBX, BCL11B, BCL6, BCLAF1, BLZF1, BMAL1, BMAL2, BNC1, CAPN15, CARF, CARHSP1, CASZ1, CBFB, CC2D1B, CDC5L, CEBPG, CEBPZ, CLOCK, CNBP, CREB1, CREB3L1, CREB3L2, CREBL2, CREBRF, CREM, CSDE1, CSRNP1, CTCF, CUX1, CUX2, DACH1, DEAF1, DMTF1, DNAJC1, DNAJC2, E2F3, E2F4, E2F6, E2F7, EBF1, EBF2, EBF3, EGR1, ELF1, ELF2, ELK3, ELK4, EMX2, EPAS1, ERG, ESRRB, ESRRG, ETS1, ETV1, ETV4, ETV5, ETV6, FLI1, FOS, FOSL2, FOXJ2, FOXK2, FOXM1, FOXN2, FOXN3, FOXO1, FOXO3, FOXO4, FOXP2, FOXP4, FUBP1, GABPA, GABPB1, GABPB2, GATA2, GATA5, GATA6, GATAD2A, GATAD2B, GLI2, GLI3, GLIS3, GMEB1, GPBP1L1, GTF2I, GTF2IRD1, GZF1, HAND1, HBP1, HDX, HIC2, HIF1A, HINFP, HIVEP1, HIVEP2, HIVEP3, HMBOX1, HMG20A, HMG20B, HMGA2, HMGB1, HMGB2, HMGB3, HMGXB3, HMGXB4, HOPX, HOXA3, HOXA5, HOXA7, HOXB4, HOXB7, HOXC10, HOXD8, HSF2, ID2, ID3, IKZF5, IRF2, IRF6, IRF7, IRF8, JUN, KIAA1549, KLF11, KLF13, KLF15, KLF3, KLF5, KLF6, KLF7, KMT2C, L3MBTL3, LCOR, LCORL, LHX1, LHX4, LHX8, LHX9, LITAF, LMX1B, LRRFIP1, LRRFIP2, LYAR, MAF1, MAFB, MAFG, MAFK, MBD2, MECOM, MEF2A, MEF2C, MEIS1, MEIS2, MEOX2, MGA, MIDEAS, MIER1, MIER2, MITF, MLLT10, MLX, MLXIP, MNT, MSX2, MTA1, MTA3, MTF1, MXD4, MXI1, MYB, MYBL1, MYBL2, MYC, MYEF2, MYNN, MYRF, MYSM1, MYT1L, NCOA1, NCOR1, NFAT5, NFATC1, NFATC2, NFATC3, NFE2L1, NFE2L2, NFIA, NFIB, NFIL3, NFKB1, NFKB2, NFRKB, NFX1, NFXL1, NFYA, NFYB, NFYC, NKRF, NME3, NPAS2, NR1D2, NR1H3, NR2C1, NR2C2, NR2F2, NR2F6, NR3C1, NR3C2, NR4A3, NR5A1, NRF1, NSD2, OSR1, OSR2, PATZ1, PAXBP1, PBRM1, PBX1, PBX3, PBX4, PHB1, PHTF1, PIAS1, PIAS4, PKNOX1, PKNOX2, PLAG1, PLAGL1, PLAGL2, PLEK, PMS1, POU2F1, PPARA, PPARD, PPARG, PRDM1, PRDM10, PRDM15, PRDM16, PRDM2, PRDM4, PRDM5, PRRX1, RAG1, RARB, RBPJ, RCOR1, RCOR3, REL, RERE, REST, RFX2, RFX7, RFXANK, RLF, RREB1, RUNX1, RUNX2, RUNX3, RXRA, RXRG, SALL4, SATB2, SETDB1, SETDB2, SIM2, SIX4, SMAD1, SMAD3, SMAD4, SMAD5, SMAD9, SMARCA1, SMARCA5, SMARCAL1, SMARCC1, SMARCE1, SNAI2, SNAPC4, SOX11, SOX5, SOX6, SP1, SP3, SP4, SPI1, SREBF2, SSRP1, STAT1, STAT3, STAT6, TADA2A, TBX15, TBX18, TBX20, TCF4, TCF7L2, TEAD1, TEAD4, TEF, TERF2, TET2, TFAM, TFAP2C, TFB1M, TFCP2, TFCP2L1, TFDP2, TFEC, TFIP11, TGIF1, THAP12, THAP4, THRB, THYN1, TMF1, TOX, TP63, TP73, TRERF1, TRPS1, TSC22D2, TSC22D3, TSHZ1, TSHZ2, TUB, TULP3, TULP4, UBP1, VDR, VEZF1, WDHD1, WT1, XBP1, YBX1, YBX3, YEATS4, YY1, ZBED1, ZBED4, ZBTB1, ZBTB11, ZBTB14, ZBTB16, ZBTB17, ZBTB18, ZBTB2, ZBTB20, ZBTB21, ZBTB24, ZBTB25, ZBTB26, ZBTB33, ZBTB34, ZBTB37, ZBTB38, ZBTB39, ZBTB41, ZBTB43, ZBTB44, ZBTB46, ZBTB49, ZBTB7A, ZBTB8A, ZC2HC1B, ZEB1, ZEB2, ZFAT, ZFHX4, ZFP64, ZFPM2, ZGPAT, ZHX1, ZHX2, ZHX3, ZIC3, ZMAT3, ZMIZ1, ZNF142, ZNF143, ZNF148, ZNF207, ZNF217, ZNF236, ZNF276, ZNF277, ZNF281, ZNF292, ZNF319, ZNF326, ZNF341, ZNF384, ZNF395, ZNF407, ZNF410, ZNF423, ZNF438, ZNF469, ZNF507, ZNF512, ZNF512B, ZNF513, ZNF516, ZNF518B, ZNF521, ZNF532, ZNF592, ZNF608, ZNF618, ZNF622, ZNF639, ZNF644, ZNF652, ZNF687, ZNF692, ZNF706, ZNF711, ZNF76, ZNF800, ZNF821, ZNF827, ZXDC
Column: Data_Sheet_1.docx-0-Gene_name
Caption: of the extension step. The primer sequences used in RT-qPCR reaction are shown in **Supplementary Table S5**  Click here for additional data file

Paper: PMC8631521
